Paper: PMC2570744
Source: Rummagene, which extracts columns of genes from supplementary tables. Genes are given as human symbols even where the study used another organism, and not in the table's order.

Column: v1.xml-Table_1-Geneassayed
Genes (6): TRPV1, TRPA1, TRPV2, TRPV4, TRPM8, TRPV3
